Paper: PMC11926757
Source: Rummagene, which extracts columns of genes from supplementary tables. Genes are given as human symbols even where the study used another organism, and not in the table's order.

Column: JEV2-14-e70062-s001.pdf-4-epitope
Genes (6): CD14, CD68, CEACAM8, GYPA, ITGA2B, PECAM1
